Source: Rummagene, which extracts columns of genes from supplementary tables. Genes are given as human symbols even where the study used another organism, and not in the table's order.

Genes (30): C3 CCL1 CCL16 CCL24 CCL26 CCL7 CCL8 CCR2 CCR6 CCR8 CCR9 CD40LG CRP CXCL14 CXCL2 CXCL5 IL13 IL17C IL1A IL1RN IL22 IL36A IL36B IL36G IL37 IL9 IL9R LTA SPP1 XCR1
Column: 1471-2334-9-200.nxml--Gene_Name
Caption: At baseline, characteristic up regulation of mRNAs encoding pro-inflammatory mediators, including TNF-α, LTA, CRP, IL-**1**  Gene expression profile in a patient with chikungunya virus infection before and four months following methotrexate (MTX) treatmentInflammatory mediatorsTNF-αLTACRPIL-1AIL-1F5IL-1F6IL-1F7IL-1F8IL-1F9IL-1RNIL-9IL-9RIL-17CSPP1C3Th2-related factorsIL-13IL-22CD40LInflammatory chemokines and their receptorsIFN-αIL-8XCR1CCL1CCL7CCL8CCL16CCL24CCL26CCR2CCR6CCR8CCR9CXCL2CXCL5CXCL14

Paper: PMC2803790
